Paper: PMC6017732
Gene lists read by software from the paper's tables and supplementary files (Rummagene). Names were converted to human gene symbols, whatever the organism studied; row order is not kept.

Column: molecules-23-00567.nxml--Functions
Caption: DC-S303 against other epigenetic targets, including SETD1B, SETD8, G9a, SMYD2 and EZH2 in vitro (**Table 3**)  Selectivity of DC-S303 over other epigenetic targetsDC-S303SETD1BSETD8G9aSMYD2EZH2
Genes (25): NFE2L2, YY1, DNMT1, GATA1, TAT, IFITM3, SIRT1, SUV39H1, E2F1, H1-4, KAT2B, STAT3, TAF7, PDX1, RB1, SPEN, PARP1, NR1H4, CENPC, YAP1, PPP1R12A, CCL2, TCEAL1, TAF10, COL2A1
